Paper: PMC5677962
Gene lists read by software from the paper's tables and supplementary files (Rummagene). Names were converted to human gene symbols, whatever the organism studied; row order is not kept.

Column: 41525_2017_35_MOESM17_ESM.xlsx-Table_S5_-_CNVs-NP-genes
Caption: at least one exon of a NP-gene (Fig. 4, Supplementary Fig. 4, Supplementary Table **5**)  Supplementary Table 5
Genes (24): ARHGEF9, DOCK1, DUSP22, DVL1, ELP4, HLA-A, HLA-DRB1, HTR1B, KANSL1, KCNJ12, KCNT1, KLC1, LINGO2, MSR1, NDE1, NPHP1, NRXN1, OR2T10, PRKN, SHANK3, SND1, TMLHE, TOP3B, UBE3B

Column: 41525_2017_35_MOESM16_ESM.xlsx-Table_S4_NP-genes-Symbol
Caption: systematically identified all the CNVs carried by the patients and affecting the exons of 1,18**4**  Supplementary Table 4
Genes (1179): ABAT, ABCA10, ABCA7, ABCD1, ACACA, ACHE, ACSL4, ACTB, ACTG1, ACTN4, ACY1, ADA, ADAMTS18, ADARB1, ADCY5, ADGRG1, ADK, ADNP, ADORA2A, ADORA3, ADRB2, ADSL, AFF2, AFF4, AGA, AGAP1, AGAP2, AGBL4, AGMO, AGTR2, AHI1, AIFM3, AKAP9, ALDH1A3, ALDH3A2, ALDH5A1, ALDH7A1, ALG12, ALG3, ALG6, ALG8, ALG9, ALOX5AP, AMPD1, AMT, ANK2, ANK3, ANKH, ANKRD11, ANKS1B, ANOS1, ANXA1, AP1S2, AP4B1, AP4E1, AP4M1, AP4S1, APBA2, APC, APH1A, APP, AR, ARFGEF2, ARG1, ARHGAP11B, ARHGAP15, ARHGAP24, ARHGAP33, ARHGEF38, ARHGEF6, ARHGEF9, ARID1A, ARID1B, ARL13B, ARL6, ARNT2, ARX, ASH1L, ASMT, ASPM, ASS1, ASTN2, ASXL1, ASXL3, ATG7, ATP10A, ATP1B1, ATP2B2, ATP6AP2, ATP6V0A2, ATP7A, ATR, ATRNL1, ATRX, ATXN7, AUTS2, AVP, AVPR1A, AVPR2, AXL, BAIAP2, BBS1, BBS10, BBS12, BBS2, BBS4, BBS5, BBS7, BBS9, BCAS1, BCKDHA, BCKDHB, BCKDK, BCL11A, BCL2, BCOR, BDNF, BICDL1, BIN1, BIRC6, BLTP2, BRAF, BRAT1, BRCA2, BRSK2, BRWD1, BRWD3, BTAF1, BTD, C12orf57, C4B, CA6, CA8, CACNA1A, CACNA1B, CACNA1C, CACNA1D, CACNA1F, CACNA1G, CACNA1H, CACNA1I, CACNA2D2, CACNA2D3, CACNA2D4, CACNB2, CADM1, CADM2, CADPS2, CALCR, CAMK4, CAMSAP2, CAMTA1, CAPN12, CAPRIN1, CASK, CBL, CBS, CC2D1A, CC2D2A, CCDC88C, CCDC91, CCSER1, CCT4, CD163L1, CD38, CD44, CD99L2, CDC42BPB, CDH10, CDH11, CDH13, CDH15, CDH22, CDH8, CDH9, CDK5RAP2, CDKL5, CDKN1B, CECR2, CELF4, CELF6, CEP135, CEP152, CEP290, CEP41, CEP63, CERS4, CGNL1, CHAMP1, CHD1L, CHD2, CHD7, CHD8, CHKB, CHMP1A, CHRM3, CHRNA7, CHRNB3, CHST5, CIB2, CIBAR2, CIMAP1D, CLIC2, CLN8, CLSTN3, CLTCL1, CMIP, CNR1, CNR2, CNTN3, CNTN4, CNTN5, CNTN6, CNTNAP2, CNTNAP3, CNTNAP4, CNTNAP5, COBL, COG1, COG8, COL4A1, COP1, CPAP, CPLANE1, CRBN, CREBBP, CSDE1, CSMD1, CSNK1D, CSNK1E, CSTF2T, CTCF, CTNNA3, CTNNB1, CTNND2, CTSA, CTTNBP2, CUL3, CUL4B, CUL7, CX3CR1, CXCR3, CYB5R3, CYFIP1, CYLC2, CYP11B1, D2HGDH, DAB1, DAG1, DAGLA, DAPK1, DAPP1, DBT, DCTN5, DCUN1D1, DCX, DDC, DDHD2, DDX11, DDX3X, DDX53, DEAF1, DEPDC5, DGKZ, DHCR7, DIAPH3, DIP2A, DIP2B, DIPK2A, DISC1, DKC1, DLD, DLG1, DLG2, DLG3, DLG4, DLGAP1, DLGAP2, DLGAP3, DLX1, DLX2, DLX6, DMD, DMPK, DMXL2, DNAH10, DNAJC19, DNER, DNM1L, DNM3, DNMT3A, DNMT3B, DOCK1, DOCK10, DOCK4, DOLK, DPM1, DPP10, DPP3, DPP4, DPP6, DPYD, DRD1, DRD2, DRD3, DSCAM, DST, DUSP22, DVL1, DVL3, DYDC1, DYDC2, DYNC1H1, DYNLT2, DYRK1A, EDA2R, EEF1A2, EFR3A, EFTUD2, EGR2, EHMT1, EIF4E, EIF4EBP2, ELAVL2, ELAVL3, ELOVL4, ELP4, EML1, EMSY, EN2, EP300, EP400, EPC2, EPHA6, EPHB2, EPHB6, EPS8, ERBB4, ERBIN, ERCC1, ERCC2, ERCC3, ERCC5, ERCC6, ERCC8, ERG, ERLIN2, ESR1, ESR2, ESRRB, ETFB, EXOC3, EXOC5, EXOC6, EXOC6B, EXOSC3, EXT1, EYS, EZH2, F13A1, FABP3, FABP5, FABP7, FAM135B, FAN1, FANCB, FAT1, FBN1, FBXO15, FBXO33, FBXO40, FCRL6, FER, FEZF2, FGA, FGD1, FGFBP3, FGFR2, FH, FHIT, FKRP, FKTN, FLG, FLNA, FLT1, FMR1, FOLH1, FOLR1, FOXG1, FOXP1, FOXP2, FRK, FRMPD4, FTSJ1, FUCA1, GABRA1, GABRA3, GABRA4, GABRB1, GABRB3, GABRQ, GAD1, GADD45B, GALC, GALE, GALNT13, GALNT14, GALNT18, GAMT, GAN, GAP43, GAS2, GATAD2B, GATM, GCH1, GDA, GDI1, GFAP, GGNBP2, GIGYF1, GIGYF2, GJB6, GK, GLB1, GLIS1, GLO1, GLRA2, GNA14, GNAS, GNB1L, GNPTAB, GNPTG, GNS, GOLM2, GPC3, GPC6, GPD2, GPHN, GPR139, GPR37, GPR85, GPX1, GRIA3, GRID1, GRID2, GRID2IP, GRIK2, GRIK3, GRIK4, GRIK5, GRIN1, GRIN2A, GRIN2B, GRIP1, GRM1, GRM4, GRM5, GRM7, GRM8, GRPR, GSDMC, GSE1, GSK3B, GSN, GSTM1, GTF2H5, GTF2I, GUCY1A2, GUCY2D, GUSB, H1-4, HCCS, HCFC1, HCN1, HDAC4, HDAC6, HDAC8, HDLBP, HECW2, HEPACAM, HERC2, HGSNAT, HIVEP3, HLA-A, HLA-B, HLA-DRB1, HMGN1, HNRNPH2, HNRNPU, HOMER1, HOXA1, HOXB1, HPRT1, HRAS, HS3ST5, HSD11B1, HSD17B10, HTR1B, HTR2A, HTR3A, HTR3C, HTR7, HUWE1, HYCC1, HYDIN, ICA1, IDH2, IDS, IDUA, IER3IP1, IGBP1, IGF1, IGF2, IKBKG, IL16, IL17A, IL1R2, IL1RAPL1, IL1RAPL2, IL6, ILF2, IMMP2L, INPP1, INPP5E, INTS6, IQGAP2, IQSEC2, IRF2BPL, ITGA4, ITGB3, ITGB7, ITSN1, JADE2, JAKMIP1, JARID2, JMJD1C, JUP, KANK1, KANSL1, KAT2B, KAT6A, KAT6B, KATNAL2, KCND2, KCNJ10, KCNJ11, KCNJ12, KCNJ15, KCNJ2, KCNK9, KCNMA1, KCNQ2, KCNQ3, KCNT1, KCTD13, KDM3A, KDM4B, KDM5B, KDM5C, KDM6A, KDM6B, KHDRBS2, KIAA1586, KIF13B, KIF5C, KIF7, KIFBP, KIRREL3, KIT, KLC1, KLC2, KMO, KMT2A, KMT2B, KMT2C, KMT2E, KMT5B, KPTN, KRAS, KRR1, KRT34, KYNU, L1CAM, L2HGDH, LAMA1, LAMA2, LAMB1, LAMC3, LAMP2, LARGE1, LEO1, LEP, LIN7B, LINGO2, LMX1B, LPL, LPP, LRBA, LRFN5, LRP2, LRP2BP, LRPPRC, LRRC1, LRRC14, LRRC7, LZTFL1, LZTR1, LZTS2, MACROD2, MAGED1, MAGEL2, MAGT1, MAL, MAN1B1, MAOA, MAOB, MAP2, MAP2K1, MAP2K2, MAPK1, MAPK12, MAPK3, MAPK8IP2, MAPT, MARK1, MBD1, MBD3, MBD4, MBD5, MBD6, MBTPS2, MC4R, MCC, MCOLN1, MCPH1, MDGA2, MECP2, MED12, MED13L, MED17, MED23, MEF2C, MET, MFRP, MGAT2, MIB1, MID1, MKKS, MKS1, MNT, MOCOS, MOCS1, MOCS2, MOV10, MPDU1, MPLKIP, MRTFB, MSN, MSR1, MSRA, MTF1, MTHFR, MTMR12, MTOR, MTR, MTX2, MYCN, MYH10, MYH4, MYO16, MYO1A, MYO9B, MYOC, MYOZ1, MYT1L, NAA15, NAALADL2, NAGLU, NAXD, NBEA, NCKAP1, NCKAP5, NCKAP5L, NDE1, NDP, NDUFA1, NDUFA5, NECTIN1, NEDD9, NEFL, NELL1, NEO1, NEU1, NEXMIF, NF1, NFIA, NFIX, NHS, NINL, NIPA1, NIPA2, NIPBL, NLGN1, NLGN2, NLGN3, NLGN4X, NLGN4Y, NOS1, NOS1AP, NOS2, NPAS2, NPHP1, NR3C2, NRAS, NRCAM, NRG1, NRG3, NRP2, NRXN1, NRXN2, NRXN3, NSD1, NSD2, NSDHL, NSMCE3, NSUN2, NTNG1, NTRK1, NTRK3, NUAK1, NXPH1, OCRL, OFD1, OGT, OPHN1, OPRM1, OR1C1, OR2M4, OR2T10, OR52M1, OTC, OTX1, OXTR, P2RX4, P2RX5, P4HA2, PACS1, PAFAH1B1, PAH, PAK3, PARD3B, PATJ, PAX5, PAX6, PCDH10, PCDH15, PCDH19, PCDH8, PCDH9, PCDHA1, PCDHA10, PCDHA11, PCDHA12, PCDHA13, PCDHA2, PCDHA3, PCDHA4, PCDHA5, PCDHA6, PCDHA7, PCDHA8, PCDHA9, PCDHAC1, PCDHAC2, PCDHGA11, PCNT, PCOLCE, PDE11A, PDE1C, PDE4A, PDE4B, PDHA1, PDZD4, PECR, PER1, PEX7, PGK1, PHF2, PHF21A, PHF6, PHF8, PHRF1, PIGL, PIGO, PIGV, PIK3CG, PIK3R2, PINX1, PITX1, PLA1A, PLA2G4F, PLAUR, PLCB1, PLCD1, PLN, PLP1, PLXNA4, PMM2, PNKP, POGZ, POLR3A, POLR3B, POMGNT1, POMGNT2, POMT1, POMT2, PON1, PORCN, POT1, POU3F2, PPFIA1, PPM1D, PPP1R1B, PPP1R3F, PPP2R5D, PQBP1, PREX1, PRICKLE1, PRICKLE2, PRKCB, PRKD1, PRKN, PRODH, PRPF39, PRPS1, PRSS12, PRSS38, PRUNE2, PSD3, PSMD10, PTCHD1, PTEN, PTGER3, PTGS2, PTK7, PTPN11, PTPRB, PTPRC, PTPRD, PTPRM, PTPRT, PURA, PVALB, PXDN, PYHIN1, QDPR, QRICH1, RAB11FIP5, RAB18, RAB19, RAB2A, RAB39B, RAB3GAP1, RAB3GAP2, RAB40AL, RAB43, RAD21, RAF1, RAI1, RALGAPB, RANBP17, RAPGEF4, RARS2, RASD1, RASSF5, RB1CC1, RBBP8, RBFOX1, RBM27, RBM8A, RBMS3, RECQL4, REEP3, RELN, RERE, RGS7, RHOXF1, RIMS1, RIMS3, RLIM, RNASET2, RNF135, RNPS1, ROBO1, ROBO2, RORA, RPE65, RPGRIP1L, RPL10, RPP25, RPS6KA2, RPS6KA3, RTTN, RUBCN, S100G, SAE1, SATB2, SBF1, SCARA3, SCFD2, SCN1A, SCN2A, SCN4A, SCN5A, SCN7A, SCN8A, SDC2, SDK1, SEMA5A, SERPINE1, SETBP1, SETD1A, SETD2, SETD5, SETDB1, SETDB2, SEZ6L2, SGSH, SGSM3, SH3KBP1, SHANK1, SHANK2, SHANK3, SHOC2, SHROOM4, SIK1, SIL1, SIX2, SKI, SLC12A5, SLC12A6, SLC16A2, SLC16A3, SLC16A7, SLC17A5, SLC1A1, SLC1A2, SLC22A15, SLC24A2, SLC25A12, SLC25A14, SLC25A15, SLC25A22, SLC25A24, SLC25A27, SLC27A4, SLC29A4, SLC2A1, SLC30A5, SLC35A2, SLC35A3, SLC35C1, SLC38A10, SLC39A11, SLC46A1, SLC4A10, SLC4A4, SLC6A1, SLC6A3, SLC6A4, SLC6A8, SLC7A3, SLC9A6, SLC9A9, SLCO1B1, SLCO1B3, SLIT3, SLITRK5, SMAD4, SMARCA2, SMARCA4, SMARCB1, SMARCC2, SMARCE1, SMC1A, SMC3, SMG6, SMS, SMURF1, SNAP25, SNAP29, SND1, SNRPN, SNTG2, SNX14, SNX19, SOBP, SOD1, SOS1, SOX3, SOX5, SPARCL1, SPAST, SPRED1, SPTAN1, SRCAP, SRD5A2, SRD5A3, SRPK2, SRPX2, SRRM4, ST3GAL3, ST7, ST8SIA2, STIL, STK39, STX1A, STXBP1, STXBP5, STYK1, SUCLG2, SUMF1, SUOX, SYAP1, SYN1, SYN2, SYN3, SYNE1, SYNGAP1, SYP, SYT14, SYT17, SYT3, TAF1, TAF13, TAF1C, TAF1L, TAF4, TBC1D24, TBC1D31, TBC1D5, TBC1D7, TBCE, TBL1X, TBL1XR1, TBR1, TBX1, TCF20, TCF3, TCF4, TCF7L2, TCTN3, TDO2, TECR, TERB2, TERF2, TET2, TGFBR1, TGFBR2, TGM1, TGM3, TH, THAP8, THBS1, THRA, THSD7A, TIMM8A, TLK2, TM4SF20, TMEM138, TMEM165, TMEM216, TMEM231, TMEM237, TMEM67, TMLHE, TNIP2, TNN, TNRC6B, TOMM20, TOP1, TOP3B, TPH2, TPK1, TPO, TRAPPC9, TRIM32, TRIM33, TRIO, TRIP12, TRPC6, TRPM1, TRPM3, TSC1, TSC2, TSEN2, TSEN54, TSN, TSPAN17, TSPAN7, TSPOAP1, TTC8, TTI2, TTLL3, TTN, TUBA1A, TUBB2B, TUBB3, TUBGCP5, TUSC3, TYR, UBA6, UBE2A, UBE2H, UBE3A, UBE3B, UBE3C, UBL7, UBN2, UBR5, UBR7, UPB1, UPF2, UPF3B, USP45, USP7, USP9Y, UTP6, UTRN, VASH1, VIL1, VIP, VLDLR, VPS13B, VRK1, VSIG4, WAC, WASHC4, WDFY3, WDR45, WDR62, WDR81, WDR93, WNK3, WNT1, WNT2, WWOX, XIRP1, XPC, XPO1, YEATS2, YTHDC1, YTHDC2, YWHAE, ZBBX, ZBTB16, ZBTB20, ZC3H14, ZDHHC9, ZEB2, ZMYND11, ZNF18, ZNF385B, ZNF407, ZNF41, ZNF423, ZNF462, ZNF517, ZNF559, ZNF674, ZNF711, ZNF713, ZNF774, ZNF8, ZNF804A, ZNF81, ZNF827, ZSWIM5, ZWILCH
